Source: Rummagene, which extracts columns of genes from supplementary tables. Genes are given as human symbols even where the study used another organism, and not in the table's order.

Genes (77): ACTL6A ANKRD52 AOPEP ARHGAP24 ARID1A ARID4B ASAP1 CAP1 CCDC196 CEP85 COPS3 CTDP1 CYRIA CYRIB DNMT1 EFR3A ELP4 FAM133B FBXO42 FBXW11 FOSL2 FOXJ3 FRMPD2 GGCX GJE1 GON4L GXYLT1 HIVEP3 INTS13 KLHL29 LAMA1 MACF1 MAGI2 MAT2A MCF2L MFN1 MOB1A MPDZ MTF1 NCOR1 NFIA NFYC NUS1 OXCT1 PAK5 PARP11 PEX13 PLEC POMT1 PPP3R1 PRPSAP2 PRRC2B PTBP1 PTBP2 PTPRO RAI1 RAP1A RNF144A SAE1 SCMH1 SMC6 SPRED2 STMN2 TET3 TRAK1 TRAPPC9 UGP2 UNCX USP22 USP34 VSNL1 XKR6 XKR7 XRCC6 ZBTB20 ZC3H15 ZFP90
Column: Table_4.XLSX-Fusion_genes-X_gene1
Caption: SHH-MB, 14 G3-MB, and 16 G4-MB in the Asian MB cohort (Figure 3A and **Supplementary Table 4**)  Click here for additional data file

Genes (67): ADGRL2 ALKBH5 APLF ATPAF2 BABAM2 BMP8B CALN1 CATSPER4 CCDC30 CCDC39 CS CYRIA CYRIB EIF4E3 FAM135B FBXW10 FER1L6 FGFR1OP2 FSIP2 GDA GFI1 GFI1B GMCL1 GSTM2 GSTM4 GUCA2B IMMP1L IMPA1 IRS2 KCNS3 KHDRBS3 LGALS9B LTBP4 MAST4 MPDZ MYCN NCOR1 NIPA1 NLRC4 NPAS1 NRXN1 NTAQ1 PALM PARP11 PDRG1 PEX1 PHACTR4 PI4KB PINX1 POMT1 POU5F1B PPIE PPT1 PTPRM RERG RLF SLC25A13 SSR2 STK10 TBCE TMEM71 TMIGD3 TTC27 UTP11 VTA1 ZGLP1 ZNF423
Column: Table_4.XLSX-Fusion_genes-gene2
Caption: SHH-MB, 14 G3-MB, and 16 G4-MB in the Asian MB cohort (Figure 3A and **Supplementary Table 4**)  Click here for additional data file

Genes (99): ACBD5 ACO1 ANKRD52 ARID1A ARID4B ASAP1 ATAD5 CAP1 CCDC200 CCDC77 CEP85 CHMP3 COPS3 CREB3L2 DNMT1 EFR3A ELP4 EPB41L4A EPCAM EPHA10 EPN2 EXOC6B FAM133B FAM222B FBXO42 FBXW11 FOSL2 FOXJ3 GALM GGH GJE1 GON4L GXYLT1 HAUS6 HGSNAT HIVEP3 HVCN1 INTS13 ITGAV KHDRBS3 LAMA1 MACF1 MAT2A MCF2L MFN1 NBAS NCOA1 NCOR1 NFATC1 NFIA NFYC NPHP3 NTRK3 NUS1 OXCT1 PARG PARP11 PELI1 PEX13 PIPOX PLEKHG4B PNPLA8 POMT1 PPP3R1 PRPSAP2 PRRC2B PTBP1 PTBP2 PTPRO QTMAN RABGAP1L RAI1 RAP1A RHNO1 RNF10 SAE1 SCMH1 SDK2 SEC24A SEMA3A SMC6 SPRED2 SRGAP3 STMN2 TAF1 TET3 TMEM245 TRAK1 TRAPPC9 TVP23B UBE2O UGP2 USP47 VSNL1 XKR6 XKR7 XRCC6 ZC3H15 ZFYVE21
Column: Table_4.XLSX-Novel_fusion_genes-gene1
Caption: SHH-MB, 14 G3-MB, and 16 G4-MB in the Asian MB cohort (Figure 3A and **Supplementary Table 4**)  Click here for additional data file

Genes (105): AATF ADAMTSL1 ADGRL2 ALKBH5 APLF ATPAF2 B9D1 BABAM2 BHMT BMP8B BMS1 BNIP2 CABIN1 CALN1 CATSPER4 CCDC30 CCDC39 CHD5 COX20 CS DNAAF10 ECPAS EIF4E3 EXO5 EXOC6B FAR1 FBXW10 FGFR1OP2 FSIP2 GCN1 GDA GFI1 GFI1B GMCL1 GSTM2 GSTM4 GUCA2B IMMP1L IMPA1 IP6K2 IRS2 KCNS3 KMT2D LGALS9B LGR6 LMF1 LTBP4 MACF1 MAD1L1 MAGI2 MAST4 MPDZ MRPL46 MYBPHL MYCN NCOR1 NLRC4 NOC4L NPAS1 NREP NRXN1 NTAQ1 NUFIP2 OTULIN PALM PARP11 PBX4 PDRG1 PEX1 PHACTR4 PI4KB PINX1 PLEKHG4B POMT1 POU5F1B PPIE PPT1 PTPRM RERG RLF RNF144A SELENOI SELENOK SKP1 SLC25A13 SLC47A1 SMAP2 SMC6 SMYD1 SS18L1 SSR2 STK10 TAOK1 TBCE THUMPD2 TMEM71 TMIGD3 TTC27 UCKL1 UTP11 VTA1 WDR25 ZFAT ZFYVE1 ZGLP1
Column: Table_4.XLSX-Novel_fusion_genes-gene2
Caption: SHH-MB, 14 G3-MB, and 16 G4-MB in the Asian MB cohort (Figure 3A and **Supplementary Table 4**)  Click here for additional data file

Genes (2414): A4GALT AANAT ABCA1 ABCA4 ABCA7 ABCA8 ABCB4 ABCB9 ABCC12 ABCC4 ABCC6 ABCC8 ABCD1 ABCD2 ABCG4 ABHD12B ABLIM3 ABO ACHE ACKR3 ACSS1 ACTC1 ACTG2 ACTL6B ACTN1 ADAM12 ADAM19 ADAM23 ADAMTS1 ADAMTS12 ADAMTS14 ADAMTS20 ADAMTS3 ADAMTS5 ADAMTS6 ADAMTS7 ADAMTS9 ADAMTSL1 ADAMTSL4 ADCYAP1 ADGRA2 ADGRG1 ADGRG2 ADGRG3 ADGRG5 ADGRL2 ADGRV1 ADH1C ADPRHL1 ADRB3 ADSS1 AFF2 AGPAT2 AGTR1 AGXT AHNAK AIF1L AIPL1 AJUBA AKAIN1 AKAP6 AKNA AKR1C1 AKR1C2 AKR1E2 AKR7A3 ALCAM ALDH1A3 ALK ALKAL2 ALOX15 ALPL ALX1 ALX4 AMH AMHR2 AMOTL2 ANG ANGPTL2 ANKRD13A ANKRD30B ANKRD33 ANKRD33B ANKRD34B ANKRD35 ANKRD6 ANKRD65 ANKS1B ANO2 ANOS1 ANTXR1 ANTXR2 ANXA1 ANXA2 ANXA2R AOPEP APBA2 APCDD1 APCDD1L APLNR APOD APOL4 AQP5 ARAP3 ARHGAP11A ARHGAP15 ARHGAP18 ARHGAP25 ARHGAP28 ARHGAP36 ARHGAP6 ARHGAP9 ARHGEF10 ARHGEF19 ARHGEF7 ARL4C ARL4D ARL6 ARMC12 ARMC3 ARR3 ARSI ART3 ASB15 ASCL1 ASCL2 ASCL4 ASCL5 ASF1B ASIC1 ASIC4 ASIP ASMT ASPDH ASPG ASPM ASPN ASS1 ASTL ASTN2 ASXL3 ATF7IP2 ATOH1 ATP2A3 ATP2B3 ATP4B ATP6V0D2 AURKA AURKB AUTS2 AXIN2 B3GALT1 B3GALT2 B3GAT1 B3GLCT B3GNT8 B4GALT5 BAIAP2L1 BAIAP3 BAMBI BARD1 BARHL1 BARHL2 BAZ1A BCAT1 BCHE BCL11A BCL11B BCL2 BCL2L10 BCL2L12 BCO1 BDH2 BGN BHLHE22 BHLHE40 BIRC5 BLACAT1 BLCAP BMF BMP2 BMP3 BMP4 BMP5 BMP7 BNC1 BNC2 BOC BOK BPIFB4 BRME1 BSPRY BSX BTBD17 BTBD19 BTC BTF3 BTG3 BUB1 C11orf87 C11orf96 C12orf60 C14orf180 C14orf39 C1QL1 C1QL4 C1QTNF4 C1RL C1orf226 C1orf232 C1orf53 C22orf31 C22orf42 C2orf72 C3 C6orf118 C7 C7orf33 C8orf88 CA14 CA4 CABLES1 CABP2 CABP5 CABP7 CABS1 CACHD1 CACNA1F CACNA1G CACNA1H CACNA1I CACNA1S CACNA2D1 CACNA2D4 CACNG2 CACNG5 CACNG6 CACNG8 CADPS CADPS2 CALCB CALCRL CALML3 CAMK2N1 CAMSAP3 CAPN13 CAPS CARD10 CARHSP1 CARMIL1 CASP7 CASQ2 CASZ1 CATIP CATSPERT CAVIN1 CBFA2T2 CBFA2T3 CBLN2 CBX2 CCBE1 CCDC102A CCDC148 CCDC152 CCDC169 CCDC169-SOHLH2 CCDC178 CCDC3 CCDC33 CCDC68 CCDC8 CCDC80 CCDC88C CCDC89 CCER2 CCIN CCL26 CCNB1 CCNB1IP1 CCNB2 CCND1 CCND2 CD109 CD163 CD163L1 CD19 CD200 CD226 CD24 CD248 CD28 CD58 CD72 CD82 CD93 CDC14A CDC20 CDC25C CDC42EP5 CDCA2 CDCA5 CDCA7 CDCA8 CDCP1 CDH1 CDH11 CDH15 CDH18 CDH23 CDH24 CDH4 CDH7 CDHR1 CDK1 CDK2 CDK2AP1 CDK5R1 CDKN1C CDKN2C CDNF CDT1 CDX1 CDYL2 CEACAM21 CECR2 CELF3 CELF4 CELSR1 CEMIP2 CEND1 CENPA CENPE CENPF CENPN CENPU CEP112 CEP55 CERKL CES1 CFAP107 CFAP126 CFAP144 CFAP157 CFAP276 CFAP300 CFAP418 CFAP47 CFAP58 CFAP77 CFAP91 CFAP95 CFH CFTR CGAS CHEK1 CHGA CHGB CHI3L1 CHL1 CHN2 CHRD CHRDL2 CHRM2 CHRM3 CHRM4 CHRM5 CHRNA1 CHST1 CHST3 CHST8 CIBAR2 CIDEB CILP2 CIMAP3 CITED1 CKAP2L CKM CKS1B CKS2 CLC CLCF1 CLDN1 CLDN19 CLDN2 CLDN4 CLEC10A CLEC18A CLEC18B CLEC18C CLEC2L CLEC4F CLEC5A CLGN CLIC1 CLIC3 CLIC6 CLMB CLMN CLMP CLU CLUL1 CLVS2 CLXN CLYBL CMKLR1 CMTM3 CMTM7 CNGA1 CNGA3 CNGB1 CNGB3 CNPY1 CNR1 CNTN1 CNTN2 CNTN5 CNTNAP2 CNTNAP5 COBLL1 COCH COL10A1 COL11A1 COL12A1 COL14A1 COL1A1 COL1A2 COL21A1 COL23A1 COL25A1 COL27A1 COL2A1 COL3A1 COL4A1 COL4A3 COL4A5 COL4A6 COL5A1 COL5A2 COL6A2 COL6A3 COL9A2 COL9A3 COLEC11 COLEC12 COLGALT2 COLQ COQ8A COX4I2 COX6B2 CPAMD8 CPLX1 CPLX3 CPLX4 CPNE4 CPNE6 CPS1 CPXM1 CPXM2 CPZ CRABP2 CRACD CRACR2B CRB1 CRB2 CRHR1 CRIP1 CRIP2 CRISPLD1 CRLF1 CROCC2 CRPPA CRTAC1 CRTAP CRX CRYBA2 CRYBG3 CRYGD CRYZ CSAG1 CSAG3 CSNK1E CSPG4 CSPG5 CSRP2 CTAGE4 CTAGE8 CTSC CTSV CTTNBP2 CUBN CUX2 CXADR CXCL10 CXCL11 CXCL12 CXCL5 CXCR4 CXXC4 CYB561 CYB5R2 CYBRD1 CYFIP1 CYP1B1 CYP27C1 CYP4F12 CYTL1 CYYR1 DAB1 DACH1 DACH2 DAND5 DAPK2 DAPL1 DBX1 DCAF12L2 DCBLD1 DCBLD2 DCC DCDC1 DCLK3 DCN DCT DCX DDC DDIT4L DDR2 DDX31 DDX3Y DEFA5 DENND1B DENND2C DEPDC1 DEPDC7 DES DGKB DIAPH2 DIRAS2 DIRAS3 DISC1 DISP3 DKK1 DKK2 DKK4 DKKL1 DLC1 DLGAP5 DLL3 DLX1 DLX2 DLX3 DLX4 DLX5 DMBX1 DMC1 DMD DMGDH DMKN DMRT2 DMRTA1 DNAAF1 DNAAF3 DNAH2 DNAH6 DNAH9 DNAJB13 DNAJC22 DNTT DOCK1 DOCK11 DOCK8 DOCK9 DOK2 DOK5 DOK6 DPF3 DPY19L4 DPYD DPYS DPYSL3 DPYSL4 DPYSL5 DRAXIN DRC7 DRD2 DRGX DRP2 DSC2 DSC3 DSCAM DSCAML1 DSG2 DSP DTX1 DUSP2 DUSP26 DUSP5 DYNC1I1 DYNLT5 DYRK3 E2F7 E2F8 EBF1 EBF2 EBF3 EBPL ECEL1 EDA2R EDARADD EDIL3 EDN2 EDNRB EEF1A1 EEF1B2 EEF1G EEF2K EFCAB5 EFCC1 EFHD1 EFNA4 EFNA5 EFNB1 EGF EGFLAM EGFR EHD1 EIF3E EIF3H EIF3M EIF5A2 ELAVL2 ELAVL3 ELAVL4 ELFN1 ELFN2 ELSPBP1 EMB EMID1 EMILIN1 EMILIN3 EML1 EMP3 EMX1 EMX2 EN1 EN2 ENC1 ENOX1 ENOX2 ENPP3 ENTPD2 EOGT EOMES EP400 EPB41L2 EPHA2 EPHA3 EPHA4 EPHA7 EPHA8 EPHB2 EPHB4 EPO EPPK1 ERF ERG ERI1 ESM1 ESPL1 ESR2 ESRRB ESRRG ETNK2 ETV3L ETV4 ETV6 EVA1A EVC EVC2 EVX2 EXO1 EXOC3L1 EYA1 EYA2 EYA4 EYS EZH2 EZHIP F13A1 F2R F2RL1 F5 FABP12 FAM110C FAM111B FAM133A FAM171A2 FAM174B FAM181A FAM222A FAM43A FAM78B FANK1 FAP FAT3 FAT4 FAXDC2 FBL FBLIM1 FBLN1 FBN1 FBN2 FBN3 FBXL7 FBXO10 FBXO17 FBXO5 FCER2 FDFT1 FERMT1 FEV FEZF1 FEZF2 FGF11 FGF13 FGF14 FGF18 FGF19 FGF2 FGF20 FGF5 FGF8 FGFR1 FGFR2 FHAD1 FHDC1 FHL2 FIBCD1 FIGN FIGNL2 FILIP1L FJX1 FKBP10 FKBP5 FKBP7 FLG FLNC FLRT1 FLRT2 FLRT3 FLT4 FMC1-LUC7L2 FMN1 FMO1 FMO2 FMOD FN1 FNBP1 FNDC3B FNDC7 FOLR2 FOXA1 FOXA2 FOXB1 FOXG1 FOXJ1 FOXL2 FOXL2NB FOXM1 FOXN4 FOXO3B FOXO6 FOXP2 FOXP4 FOXQ1 FOXS1 FPR3 FREM2 FREM3 FRMD4A FRMD4B FRMD6 FRMPD1 FRMPD2 FRZB FSD1 FST FSTL1 FSTL5 FUT9 FYB2 FZD1 FZD10 FZD2 FZD6 FZD7 FZD8 GAB1 GABRA5 GABRE GABRG2 GABRG3 GABRQ GABRR1 GABRR2 GABRR3 GAD1 GADD45G GAL GALM GALNT10 GALNT14 GALNT15 GALNT4 GALP GALR1 GAP43 GAS1 GASK1A GASK1B GATA4 GATA6 GBX2 GCGR GCK GCNT2 GCSAML GDF6 GDF7 GDNF GFPT2 GFRA1 GHRHR GINS4 GJA1 GJA3 GLDC GLI1 GLI2 GLI3 GLIPR2 GLIS3 GLP1R GLRA1 GLRA2 GLT8D2 GLYATL1 GLYATL2 GMPS GNAT1 GNB3 GNB5 GNG13 GNG2 GNG3 GNGT1 GNGT2 GOLGA6L2 GOLGA6L6 GOLGA6L7 GOLGA8H GOLGA8K GOLGA8N GOLGA8S GPA33 GPC2 GPC3 GPC4 GPC5 GPC6 GPR12 GPR153 GPR155 GPR160 GPR161 GPR3 GPR39 GPR50 GPR61 GPR62 GPR63 GPR68 GPR78 GPR85 GPR88 GPRIN2 GPX3 GPX7 GPX8 GRAMD1B GREB1L GRHL1 GRHL3 GRIA2 GRIA4 GRID2 GRIK1 GRIK2 GRIN2C GRIN3A GRIP2 GRK1 GRM1 GRM2 GRM6 GRM8 GRXCR2 GSDMD GSG1 GSG1L GSN GTSE1 GUCA1A GUCA1C GUCA2A GUCY2D GULP1 GXYLT2 H1-2 H2AC25 H2AC6 H2AC8 H2AJ H2BC12 H2BC9 H3-3B H3C10 H3Y1 HAND2 HAP1 HAPLN1 HAS2 HAS3 HCAR1 HCAR2 HCAR3 HCN2 HCRTR1 HCRTR2 HDAC1 HDC HES2 HESX1 HHIP HHLA2 HIP1R HJURP HK2 HLA-G HLX HMCN1 HMCN2 HMG20B HMGA1 HMGA2 HMGCLL1 HMMR HMX1 HOOK1 HOXA10 HOXA11 HOXA13 HOXA3 HOXB13 HOXB2 HOXB3 HOXB4 HOXB5 HOXB6 HOXB9 HOXC10 HOXC11 HOXC13 HOXC4 HOXC5 HOXC6 HOXC8 HOXC9 HOXD1 HOXD10 HOXD11 HOXD12 HOXD13 HOXD3 HOXD4 HOXD8 HOXD9 HPCA HPGD HRK HS3ST3A1 HS3ST3B1 HS3ST4 HS3ST5 HSD11B2 HSD17B11 HSD17B2 HSPA2 HSPB1 HSPB2 HSPE1-MOB4 HSPG2 HTR1A HTR2B HTR2C HTR5A HTRA3 HUNK HYCC1 ID1 ID3 ID4 IFFO2 IFI44 IFITM10 IFNLR1 IFT57 IGDCC3 IGDCC4 IGF1 IGF2 IGF2BP3 IGFBP2 IGFBP5 IGFBPL1 IGLON5 IGSF1 IGSF21 IGSF3 IGSF9 IL15RA IL17RC IL17RD IL20RA IL2RA IL5RA ILDR2 IMPDH1 IMPG1 IMPG2 INHBB INHBE INKA2 INPPL1 INSC INSM1 INSM2 IP6K3 IQGAP3 IQSEC1 IRAK3 IRX1 IRX2 IRX3 IRX5 IRX6 ISL1 ISL2 ISLR ISLR2 ISM1 ISOC1 ITGA11 ITGA2B ITGA6 ITGA7 ITGA8 ITGA9 ITGBL1 ITIH1 ITIH2 ITIH5 ITPR3 ITPRIP JAG2 JAM2 JAML JPH3 JUP KAT7 KAZALD1 KAZN KBTBD12 KCNA1 KCNA5 KCNB2 KCNC2 KCNG1 KCNG4 KCNH5 KCNH6 KCNJ12 KCNJ2 KCNJ4 KCNJ6 KCNK2 KCNN1 KCNQ1 KCNQ5 KCNT2 KCNV2 KCTD17 KCTD19 KDELR3 KDM5D KDR KHDRBS2 KIAA0319 KIAA1210 KIAA1755 KIF11 KIF12 KIF15 KIF18A KIF18B KIF19 KIF20A KIF21B KIF23 KIF26A KIF2C KIF4A KIFC1 KIRREL1 KIRREL2 KL KLF11 KLF12 KLF14 KLF8 KLHDC7A KLHDC8A KLHL13 KLHL14 KLHL29 KLHL4 KLK10 KLK11 KLK13 KLK4 KNL1 KREMEN1 KRT14 KRT16 KRT17 KRT222 KRT31 KRT8 KRT83 L1TD1 L3MBTL4 LAMA1 LAMB2 LAMC1 LAMC3 LAMP5 LAP3 LAPTM4B LARGE2 LBX1 LCNL1 LDHB LDLRAD2 LDLRAD3 LDLRAD4 LECT2 LEF1 LEFTY2 LEMD1 LGALS1 LGI2 LGR5 LGR6 LHFPL2 LHX1 LHX2 LHX3 LHX4 LHX5 LHX6 LHX8 LHX9 LIF LILRB5 LIN28B LINGO2 LIX1 LLGL2 LMO1 LMO4 LMOD2 LMX1A LNX2 LOX LOXHD1 LOXL1 LOXL4 LPAR2 LPAR4 LPCAT1 LRATD2 LRIG3 LRIT1 LRIT2 LRP2 LRP4 LRRC10B LRRC18 LRRC38 LRRC4 LRRC43 LRRC55 LRRC61 LRRN1 LRRN3 LRRTM1 LRTM1 LSP1 LSR LTBP1 LTC4S LUM LY6G6C LY6G6F-LY6G6D LYPD1 LYPD2 LYVE1 MAB21L1 MAB21L2 MAD2L1 MAF MAFF MAGEA12 MAGEA2 MAGEC1 MAGEC3 MAGEL2 MAGT1 MAK MAN2A1 MAOA MAP2K3 MAP2K6 MAP3K8 MAP7 MAP7D3 MAPK10 MAPK15 MAS1 MAST2 MATK MATN3 MATN4 MBOAT1 MC4R MC5R MCC MCF2L2 MCM2 MCUB MDFI MDFIC MDGA1 MDK MED30 MEGF10 MEIOB MEIS1 MEIS3 MELK MEPE MESP2 MEST MET METRN METRNL MEX3A MFAP2 MFAP4 MFNG MGAT5 MGP MICAL1 MIMS2 MKI67 MKRN3 MKX MLC1 MLLT3 MLPH MMD MMD2 MMP1 MMP11 MMP14 MMP15 MMP16 MMP2 MMP23B MMP24 MMP9 MMRN1 MND1 MNX1 MOB3B MOK MORN5 MPEG1 MPIG6B MPP3 MPP4 MPPED1 MPST MRAP MRAP2 MRC1 MRC2 MRLN MRPL11 MS4A4A MS4A6A MSANTD4 MSC MSLN MSN MSTN MSX2 MTAP MTCL3 MTFP1 MTHFD2 MTMR11 MTSS1 MTTP MUC1 MUC16 MUC19 MXD3 MXRA5 MYB MYBL2 MYBPHL MYC MYCL MYCN MYH15 MYH7 MYL10 MYL4 MYL7 MYLK2 MYMX MYO16 MYO1B MYO1H MYO3A MYO3B MYO7A MYO7B MYOCD MYOG MYOT MYOZ1 MYOZ3 MYRIP MYT1 MYT1L NABP1 NACC2 NANOS1 NAP1L1 NAT16 NAV2 NBEA NBPF10 NBPF14 NBPF19 NBPF26 NBPF8 NCALD NCAPG NCAPH NCCRP1 NCKAP5 NCKAP5L NCMAP NCOR2 NDC80 NDE1 NDNF NDP NDST3 NDST4 NECAB2 NEDD1 NEFM NET1 NETO1 NETO2 NEURL1 NEUROD1 NEUROD2 NEUROD4 NEUROD6 NEUROG1 NEUROG2 NEXMIF NFATC1 NFATC2 NFATC4 NFIX NFKB2 NGF NGFR NHLH1 NHLH2 NHS NIBAN2 NID1 NID2 NIM1K NIPAL1 NKAIN1 NKAIN4 NKAPL NKD1 NKD2 NKX2-8 NKX3-2 NKX6-1 NLGN1 NLGN4X NLGN4Y NLK NLRC5 NMNAT2 NMU NNAT NNMT NOD2 NOG NOP53 NOTCH2 NOTCH2NLA NOTCH3 NOTUM NOX4 NPAS1 NPHS1 NPM1 NPNT NPR3 NPS NPTX2 NPVF NPW NPY2R NQO1 NR2E1 NR2E3 NR2F1 NR2F2 NRG1 NRG2 NRIP2 NRL NRN1 NRP1 NRTN NSA2 NTF3 NTN1 NTN3 NTN4 NTN5 NTRK1 NTRK3 NTS NTSR1 NUDT10 NUDT14 NUDT4 NUF2 NUP62CL NUP93 NUSAP1 NUTM2E NUTM2F NWD2 NXPH2 NXPH4 OC90 OCA2 OCIAD2 ODAD1 ODAD2 OGN OIP5 OLFM2 OLFML2B OLFML3 OMD ONECUT1 ONECUT2 OPN3 OR1N1 OR1Q1 OR2A7 OR2T8 OR2W3 OR4N2 OR51E1 OSR2 OSTN OTOG OTX1 OTX2 P2RX6 P2RY14 P2RY2 P4HA1 P4HA2 PABPC1 PABPC1L PABPC4L PABPC5 PABPN1L PACSIN1 PAICS PAK3 PALM3 PALMD PAM PAPPA PAPPA2 PAQR9 PARD3B PARP14 PAWR PAX3 PAX5 PAX6 PAX9 PBK PBX3 PBX4 PCARE PCBP3 PCBP4 PCDH11X PCDH18 PCDH19 PCDH8 PCDHAC2 PCDHB2 PCDHB3 PCDHB5 PCDHB7 PCDHB8 PCDHGA11 PCDHGA2 PCDHGA3 PCDHGA8 PCDHGB1 PCDHGB7 PCGF5 PCK2 PCNT PCOLCE PCOLCE2 PCP4L1 PCSK1 PCSK2 PCSK9 PCYT1B PDC PDE10A PDE11A PDE1A PDE1C PDE2A PDE3A PDE4B PDE6A PDE6B PDE6G PDE6H PDGFA PDGFC PDGFD PDGFRA PDIA5 PDK4 PDLIM3 PDLIM4 PDPN PDZD4 PDZRN3 PEX5L PFDN4 PGAM2 PGF PGM1 PGM5 PHGDH PHLDA1 PHYHD1 PI16 PID1 PIERCE1 PIEZO2 PIF1 PIMREG PIP4P2 PIPOX PIRT PITX1 PITX2 PKDCC PKHD1 PKP1 PLA2G4A PLA2G4C PLAAT5 PLCB1 PLCH1 PLCH2 PLCL1 PLEKHA4 PLEKHA7 PLEKHF2 PLEKHG3 PLEKHG4B PLEKHG5 PLEKHH2 PLIN2 PLIN3 PLOD2 PLPP3 PLPPR3 PLPPR4 PLPPR5 PLS3 PLSCR2 PLTP PLVAP PLXDC1 PLXNA2 PLXNC1 PLXND1 PMAIP1 PMP22 PNMA3 PNMA8B PNPLA2 PNPLA3 PON2 POPDC3 POSTN POU2AF3 POU3F1 POU3F2 POU3F3 POU3F4 POU4F1 POU4F2 POU5F1B POU6F2 PPEF1 PPFIBP1 PPL PPM1H PPM1N PPP1R14B PPP1R17 PPP1R1A PPP2R2B PPP2R2C PRAME PRAP1 PRDM12 PRDM13 PRDM8 PRDX1 PRELID2 PREX1 PRICKLE2 PRIMA1 PRKD1 PRKG2 PRKX PRL PRLR PRMT2IP PROB1 PROCA1 PROCR PRODH2 PROKR2 PROM1 PROX1 PRPH PRPH2 PRR29 PRR5L PRRG3 PRRX1 PRRX2 PRSS12 PRSS33 PRSS56 PSAT1 PSRC1 PSTPIP2 PTCH1 PTCH2 PTGER2 PTGER4 PTGFR PTGIR PTGIS PTHLH PTP4A3 PTPN13 PTPN14 PTPN5 PTPRK PTPRO PTPRT PTPRU PTTG1 PTX3 PUM3 PXDN PXYLP1 PYGL PYGM PYY QPCT QRFP QRFPR RAB11FIP1 RAB13 RAB32 RAB33A RAB34 RABGAP1L RACK1 RAD51AP1 RADIL RAI14 RAI2 RALGPS2 RALYL RAMP1 RAPGEF5 RAPGEFL1 RARB RASGEF1B RASGEF1C RASGRF2 RASSF10 RASSF8 RASSF9 RAVER2 RAX RAX2 RBM24 RBP1 RBP3 RCAN3 RCBTB2 RCN3 RCOR2 RCVRN RD3 RD3L RDH12 RDM1 REEP1 RFLNA RFTN2 RFX4 RGL1 RGMB RGPD3 RGPD4 RGS10 RGS16 RGS7BP RGS9 RGS9BP RHBDF1 RHBDL3 RHO RHOBTB1 RHPN1 RIBC2 RIMBP2 RIPK4 RIPOR2 RIPPLY3 RNASE4 RND1 RND2 RND3 RNF122 RNF144A RNF152 RNF43 ROBO1 ROBO2 ROBO3 ROM1 ROR1 ROR2 RP1 RP1L1 RPGRIP1 RPH3A RPL10 RPL10A RPL13A RPL14 RPL15 RPL18A RPL21 RPL22 RPL22L1 RPL23A RPL24 RPL26 RPL28 RPL30 RPL31 RPL35A RPL36A RPL37 RPL39 RPL3L RPL4 RPL5 RPL7 RPL9 RPLP0 RPLP2 RPRML RPS11 RPS12 RPS13 RPS14 RPS15A RPS16 RPS17 RPS18 RPS19 RPS2 RPS20 RPS21 RPS23 RPS25 RPS27 RPS27A RPS29 RPS3 RPS3A RPS4X RPS4Y1 RPS5 RPS6 RPS7 RPS8 RPS9 RPSA RRAD RREB1 RS1 RSKR RSL1D1 RSPO1 RSPO2 RSPO3 RSPO4 RTBDN RTKN RTL4 RTN4RL1 RTP5 RTTN RUNDC3B RUNX1 RUNX2 RUNX3 RXRG S100A1 S100A2 S100A4 SACK1G SACK1H SAG SALL4 SAMD11 SAMD3 SAMD7 SAMSN1 SATB2 SAXO1 SBK2 SBSPON SCARA3 SCARA5 SCG5 SCGB1D2 SCHIP1 SCML2 SCML4 SCN5A SCRT2 SCUBE1 SDC1 SDC2 SDCCAG8 SDK1 SEC24D SELENBP1 SELENOP SELENOV SEMA3A SEMA3B SEMA3F SEMA5B SEMA6A SEMA7A SERINC2 SERPINA5 SERPIND1 SERPINF1 SERPINF2 SERPINH1 SERTAD4 SEZ6 SEZ6L SFN SFRP1 SFRP4 SFRP5 SGCG SGK1 SGO1 SGPP2 SH2B2 SH2D3A SH3BP4 SH3BP5 SH3D19 SH3GL2 SH3GL3 SHC1 SHD SHH SHISA2 SHISA6 SHMT2 SHOX SHOX2 SHROOM2 SIAH3 SIK1 SINHCAF SIPA1L2 SIX1 SIX2 SIX3 SIX5 SIX6 SKA3 SLC10A4 SLC12A1 SLC12A2 SLC12A7 SLC13A3 SLC13A4 SLC14A1 SLC15A2 SLC16A6 SLC17A7 SLC17A8 SLC1A3 SLC1A5 SLC1A7 SLC22A23 SLC22A8 SLC24A2 SLC24A4 SLC25A37 SLC25A6 SLC26A4 SLC26A7 SLC29A1 SLC29A4 SLC2A10 SLC2A14 SLC30A3 SLC35D3 SLC38A2 SLC38A5 SLC39A4 SLC40A1 SLC44A3 SLC44A5 SLC4A11 SLC6A15 SLC6A17 SLC6A18 SLC6A19 SLC6A3 SLC6A4 SLC7A2 SLC7A3 SLC7A8 SLC8A1 SLC8B1 SLCO2A1 SLCO5A1 SLCO6A1 SLFN11 SLFN13 SLIT2 SLITRK1 SLITRK3 SLITRK6 SMAD3 SMAD6 SMARCD3 SMC4 SMIM10 SMIM24 SMIM32 SMIM36 SMIM40 SMO SMOC1 SMOC2 SMTNL2 SNCAIP SNTB1 SNX7 SOCS2 SOHLH2 SORBS2 SORCS2 SOSTDC1 SOWAHC SOX1 SOX11 SOX13 SOX2 SOX21 SOX3 SOX4 SOX6 SOX9 SP110 SP5 SP6 SP9 SPAG17 SPAG6 SPATA31E1 SPATA46 SPATA6 SPC25 SPHK1 SPHKAP SPINK4 SPINK5 SPMIP4 SPNS2 SPOCD1 SPOCK1 SPON1 SPON2 SPRY2 SPSB1 SPSB4 SPTLC3 SRC SRD5A2 SRGAP1 SRL SRPX2 SST SSTR1 SSTR2 SSX4 ST18 ST6GAL2 ST8SIA2 ST8SIA5 ST8SIA6 STARD13 STAT5A STC1 STC2 STK3 STK33 STMN4 STOX2 STRA6 STRIP2 STUM STX3 SULT1C4 SUN2 SUSD4 SV2B SV2C SYCE1 SYCP1 SYCP2L SYDE1 SYNDIG1L SYNGR4 SYNJ2 SYNPO2 SYPL1 SYT17 SYT4 SYT6 SYT7 SYT8 TAC1 TAC4 TACR1 TACR3 TAFA4 TAL1 TAL2 TAMALIN TANC2 TBC1D8 TBR1 TBX1 TBX18 TBX21 TBX3 TBX5 TC2N TCERG1L TCF3 TCF7 TCF7L1 TCF7L2 TCHH TDRD9 TEAD1 TEAD2 TEAD3 TEKT4 TENM1 TENM2 TENM3 TENM4 TENT5A TENT5B TERT TES TEX15 TFAP2A TFAP2B TFAP2C TFAP2D TFAP4 TFDP2 TFF3 TFPI2 TGFA TGFB1 TGFB1I1 TGFB2 TGFB3 TGFBI TGFBR3 TGIF1 TGIF2 TGIF2-RAB5IF TGM3 TH THBD THBS2 THBS3 THBS4 THG1L THSD7B TICRR TIGAR TIMELESS TKTL1 TLE2 TLL1 TLX2 TLX3 TMCC2 TMEM100 TMEM114 TMEM123 TMEM131L TMEM132B TMEM132C TMEM132D TMEM132E TMEM144 TMEM150C TMEM158 TMEM169 TMEM176A TMEM176B TMEM200C TMEM215 TMEM233 TMEM238L TMEM244 TMEM252 TMEM253 TMEM255B TMEM35A TMEM47 TMEM51 TMEM63A TMEM67 TMEM91 TMEM98 TMPRSS6 TMSB15A TMSB4Y TMTC2 TNC TNFRSF10B TNFRSF11A TNFRSF11B TNFRSF18 TNFRSF19 TNFSF14 TNIK TNN TNNC1 TNNI1 TNNI2 TNNI3 TNNT1 TNNT2 TNNT3 TOGARAM2 TOP2A TOX TOX3 TP53 TP53BP2 TP53I11 TP53INP1 TP53INP2 TP53TG3 TP53TG3B TP53TG3D TP73 TPBG TPBGL TPH1 TPM2 TPO TPPP3 TPRX1 TPT1 TPX2 TRABD2A TRAK2 TRAM1 TRARG1 TRERF1 TRH TRHDE TRIL TRIM47 TRIM5 TRIM51 TRIM51G TRIM58 TRIM6 TRIM67 TRIM71 TRIM9 TRIP10 TRIP6 TROAP TRPA1 TRPC4 TRPC5 TRPC7 TRPM1 TRPM3 TRPM5 TRPS1 TRPV4 TSHZ2 TSHZ3 TSPAN18 TSPAN2 TSPAN4 TSPEAR TSPO TTBK1 TTC29 TTC6 TTK TTR TTYH1 TTYH2 TULP1 TWIST1 TWIST2 TXNIP TYMS TYR UACA UAP1L1 UBASH3B UBE2C UBE2QL1 UGT8 UNC119 UNC5C UNC5D UNCX UPB1 USH1G USH2A USP18 USP2 USP43 USP9Y VASH1 VASH2 VAT1L VEGFA VIM VIPR2 VRK2 VSTM2A VSTM4 VSX2 VTCN1 VTN VWA3B VWDE WASF2 WDR38 WDR72 WFIKKN2 WIF1 WIPF3 WLS WNK2 WNT10A WNT11 WNT16 WNT5A WSCD1 WWTR1 XDH XIRP1 XPNPEP2 XPO4 YAP1 YBX3 YPEL2 ZAN ZBTB18 ZBTB8B ZC3H12B ZC3H12C ZC3HAV1 ZDHHC22 ZEB1 ZEB2 ZFHX3 ZFHX4 ZFP36L1 ZFPM2 ZFY ZIC1 ZIC2 ZIC3 ZIC4 ZIC5 ZMAT4 ZNF124 ZNF214 ZNF217 ZNF311 ZNF423 ZNF462 ZNF474 ZNF488 ZNF503 ZNF511-PRAP1 ZNF516 ZNF521 ZNF618 ZNF626 ZNF679 ZNF804A ZNF804B ZNRF3 ZNRF4 ZWINT
Column: Table_3.XLSX-Sheet1-gene
Caption: the Asian cohort were consistent with previously defined Caucasian MB subgroups (Figure 2C and **Supplementary Table 3**)  Click here for additional data file

Paper: PMC7930499 (part 1 of 2)
